Gene lists read by software from the paper's tables and supplementary files (Rummagene). Names were converted to human gene symbols, whatever the organism studied; row order is not kept.

Genes (1128): A2ML1, AAR2, ABCA4, ABCB7, ABCD1, ABI1, ABL1, ABL2, ABRAXAS1, ACD, ACIN1, ACKR3, ACSL3, ACSL6, ACTL6B, ACVR1B, ACVR2A, ADCY2, AEBP2, AFDN, AFF1, AFF3, AFF4, AK2, AKAP13, AKAP17A, AKAP9, AKT1, AKT2, ALDH2, ALK, ALYREF, AMER1, ANK2, ANKRD26, AP2A1, AP3B1, APC, API5, AQR, AR, ARHGAP26, ARHGEF12, ARID1A, ARID1B, ARID2, ARID5B, ARNT, ASPSCR1, ASXL1, ASXL2, ASXL3, ATAD2, ATAD2B, ATAT1, ATF2, ATF7IP, ATIC, ATM, ATR, ATRX, AXIN1, AXIN2, B2M, BAP1, BARD1, BAZ2A, BCAS2, BCL10, BCL11A, BCL11B, BCL2, BCL2L11, BCL3, BCL6, BCL7A, BCL9, BCOR, BCORL1, BCR, BIRC3, BLM, BMP4, BMPR1A, BPTF, BRAF, BRCA1, BRCA2, BRCC3, BRD3, BRD4, BRD7, BRIP1, BRPF1, BRPF3, BRWD1, BRWD3, BTG1, BTK, BUB1B, BUD31, C1QBP, CACNA1D, CACNG3, CACTIN, CALR, CAMTA1, CANT1, CARD11, CARS1, CASP10, CASP8, CBFA2T3, CBFB, CBL, CBLB, CBLC, CCAR1, CCDC12, CCDC6, CCNB1IP1, CCND1, CCND2, CCND3, CCNE1, CD274, CD2BP2, CD74, CD79A, CD79B, CDAN1, CDC25A, CDC40, CDC5L, CDC6, CDC73, CDH1, CDH11, CDK12, CDK4, CDK6, CDKN1A, CDKN1C, CDKN2A, CDKN2C, CDX2, CDYL, CEBPA, CEBPE, CECR2, CELF1, CELF2, CELF3, CELF4, CELF6, CENPC, CENPE, CENPF, CENPI, CENPM, CEP43, CHCHD7, CHD1, CHD2, CHD4, CHD6, CHD7, CHEK2, CHERP, CHIC2, CHN1, CIC, CIITA, CLASRP, CLK1, CLK2, CLK3, CLK4, CLP1, CLTC, CLTCL1, CNBP, CNOT3, CNTN1, CNTRL, COL14A1, COL1A1, COL3A1, COX6C, CPAP, CPSF1, CPSF2, CPSF3, CPSF4, CPSF7, CRB1, CREB1, CREB3L1, CREB3L2, CREBBP, CRLF2, CRNKL1, CRTC1, CRTC3, CSF1R, CSF3R, CSNK2A1, CSTF1, CSTF2, CSTF2T, CSTF3, CTC1, CTCF, CTNNB1, CTNNBL1, CUX1, CWC15, CWC22, CXCR4, CYLD, DAXX, DAZAP1, DDB2, DDIT3, DDX1, DDX10, DDX20, DDX23, DDX39B, DDX3X, DDX41, DDX42, DDX46, DDX5, DDX6, DEK, DEPDC5, DHX15, DHX16, DHX35, DHX38, DHX8, DHX9, DICER1, DIP2B, DIS3, DIS3L2, DKC1, DNAJC8, DNM2, DNMT3A, DNMT3B, DPF2, DSN1, DTX3L, DUSP10, DYRK1A, EBF1, ECT2L, EED, EFTUD2, EGFR, EHMT1, EHMT2, EIF3H, EIF4A2, EIF4A3, ELANE, ELF4, ELK4, ELL, ELN, EML4, EP300, EP400, EPCAM, EPHA7, EPOR, EPPK1, EPS15, ERBB2, ERBB3, ERCC1, ERCC2, ERCC3, ERCC4, ERCC5, ERCC6, ERG, ESS2, ETV1, ETV4, ETV5, ETV6, EWSR1, EXT1, EXT2, EYA1, EYA2, EZH1, EZH2, EZR, FANCA, FANCB, FANCC, FANCD2, FANCE, FANCF, FANCG, FANCI, FANCL, FANCM, FAP, FBXO11, FBXW7, FCGR2B, FCRL4, FEN1, FEV, FGFR1, FGFR2, FGFR3, FH, FHIT, FIP1L1, FLCN, FLI1, FLNA, FLT3, FNBP1, FOXL2, FOXO1, FOXO3, FOXO4, FOXP1, FOXP2, FRG1, FRG2, FSTL3, FUBP1, FUS, G6PC3, GABRG1, GAR1, GAS7, GATA1, GATA2, GATA3, GATC, GEMIN2, GEMIN4, GEMIN5, GEMIN6, GEMIN7, GEMIN8, GFI1, GFI1B, GIGYF2, GMPS, GNA11, GNAQ, GNAS, GOLGA5, GOPC, GPC3, GPHN, GRB2, GREM1, GRM5, GTF2F1, GTF2F2, H1-5, H2AC12, H2AC4, H2AZ1, H2BC12, H3-3A, H3C2, H4C1, H4C9, HAT1, HAX1, HCFC1, HCN1, HDAC2, HDAC5, HDAC6, HDAC7, HDAC9, HERC2, HERPUD1, HEY1, HIP1, HLCS, HLF, HMGA1, HMGA2, HMGN1, HMX2, HNF1A, HNRNPA0, HNRNPA1, HNRNPA1L2, HNRNPA2B1, HNRNPA3, HNRNPAB, HNRNPC, HNRNPD, HNRNPF, HNRNPH1, HNRNPH2, HNRNPH3, HNRNPK, HNRNPL, HNRNPM, HNRNPR, HNRNPU, HNRNPUL1, HOOK3, HOXA11, HOXA13, HOXA9, HOXB13, HOXC11, HOXC13, HOXD11, HOXD13, HRAS, HSP90AA1, HSP90AB1, HSPA1A, HSPA1B, HSPA1L, HSPA2, HSPA6, HSPA8, HSPA9, HUWE1, IDH1, IDH2, IGF2R, IGH, IGK, IGL, IKZF1, IL2, IL21R, IL6ST, IL7R, INO80, INO80C, INO80D, IRF4, IRF8, ISY1, ISY1-RAB43, ITK, IVNS1ABP, JAGN1, JAK1, JAK2, JAK3, JARID2, JAZF1, JMJD1C, JMJD6, JUN, KAT6A, KAT6B, KAT8, KCND3, KDM1A, KDM2A, KDM2B, KDM3A, KDM3B, KDM4C, KDM5A, KDM5C, KDM6A, KDR, KDSR, KIAA1549, KIF14, KIF5B, KIT, KLF4, KLF6, KLK2, KMT2A, KMT2B, KMT2C, KMT2D, KMT2E, KMT5B, KNL1, KRAS, KTN1, L3MBTL1, L3MBTL3, L3MBTL4, LAMA5, LAMTOR2, LASP1, LCK, LCP1, LHFPL6, LIFR, LIG4, LMNB1, LMNTD2, LMO1, LMO2, LOC102724594, LPP, LRIG3, LRP2, LSM2, LSM3, LSM4, LSM5, LSM6, LSM7, LSM8, LUC7L2, LYL1, LYST, LZTR1, MACROH2A1, MAF, MAFB, MAGOH, MAGOHB, MALT1, MAML2, MAP2K1, MAP2K2, MAP2K4, MAX, MAZ, MBD1, MBD3, MBD4, MBD5, MBNL1, MCRS1, MDC1, MDM2, MDM4, MECOM, MED12, MEF2B, MEF2C, MEN1, MET, METTL3, MFN2, MGA, MITF, MLF1, MLH1, MLLT1, MLLT10, MLLT11, MLLT3, MLLT6, MN1, MNX1, MPL, MRE11, MRTFA, MSH2, MSH3, MSH6, MSI2, MSN, MTA2, MTCP1, MTREX, MUC1, MUTYH, MYB, MYC, MYCL, MYCN, MYD88, MYH11, MYNN, MYOD1, NACA, NAT10, NBN, NCBP1, NCBP2, NCKIPSD, NCOA1, NCOA2, NCOA4, NCOR1, NCOR2, NDRG1, NEB, NF1, NF2, NFE2, NFE2L2, NFIB, NFKB2, NFRKB, NFYC, NHP2, NIN, NIPBL, NKX2-1, NLRP5, NONO, NOP10, NOTCH1, NOTCH2, NPAT, NPM1, NR4A3, NRAS, NSD1, NSD2, NSD3, NSRP1, NTRK1, NTRK3, NUDT21, NUMA1, NUP214, NUP98, NUTM1, NUTM2A, NUTM2B, NXF1, OBI1, OGT, OLIG2, OMD, OTX2, P2RY8, PABPC1, PABPN1, PADI4, PAFAH1B2, PAK2, PALB2, PALLD, PAPOLA, PARP10, PARP11, PARP14, PATZ1, PAX3, PAX5, PAX7, PAX8, PBRM1, PBX1, PCBP1, PCBP2, PCF11, PCM1, PCSK7, PDCD1LG2, PDCD7, PDE4DIP, PDGFB, PDGFRA, PDGFRB, PDS5B, PER1, PHF1, PHF12, PHF19, PHF2, PHF20, PHF3, PHF5A, PHF6, PHF8, PHIP, PHOX2B, PICALM, PIGA, PIK3C2A, PIK3C3, PIK3CA, PIK3R1, PIM1, PINK1, PLAG1, PLRG1, PMEL, PML, PMS1, PMS2, PNN, POLD1, POLD3, POLE, POLR2A, POLR2B, POLR2C, POLR2D, POLR2E, POLR2F, POLR2G, POLR2H, POLR2I, POLR2J, POLR2K, POLR2L, POT1, POU2AF1, POU2AF3, POU5F1, PPARG, PPIE, PPIG, PPIH, PPIL1, PPIL2, PPIL3, PPM1D, PPM1G, PPP1R8, PPP2R1A, PPP4C, PPP6C, PPWD1, PQBP1, PRCC, PRDM1, PRDM15, PRDM16, PRDM5, PRDM9, PRF1, PRKAA2, PRKAR1A, PRKD1, PRKDC, PRMT1, PRMT2, PRMT6, PRP4K, PRPF18, PRPF19, PRPF3, PRPF31, PRPF38A, PRPF38B, PRPF4, PRPF40A, PRPF40B, PRPF6, PRPF8, PRRX1, PSIP1, PSKH1, PTBP1, PTBP2, PTBP3, PTCH1, PTEN, PTPN11, PUF60, PWWP3B, QKI, RAB27A, RABEP1, RAC1, RAC2, RAD18, RAD21, RAD50, RAD51B, RAD51C, RAD51D, RAF1, RAG1, RAG2, RALGDS, RALY, RANBP17, RAP1GDS1, RARA, RASA1, RASA2, RASAL2, RASD1, RB1, RBBP6, RBFOX1, RBFOX2, RBFOX3, RBM10, RBM11, RBM15, RBM15B, RBM17, RBM22, RBM25, RBM28, RBM39, RBM4, RBM42, RBM5, RBM8A, RBMX, RBMXL1, RBMXL2, RBMXL3, RBMY1A1, RECQL4, REL, RELN, REST, RET, RHBDF2, RHEB, RHOH, RHPN2, RIMS2, RIOX2, RIT1, RIT2, RMI2, RNF20, RNF213, RNF43, RNGTT, RNMT, RNPC3, RNPS1, ROBO2, ROS1, RP9, RPL11, RPL15, RPL22, RPL26, RPL35A, RPL36A-HNRNPH2, RPL5, RPN1, RPS10, RPS14, RPS17, RPS19, RPS24, RPS26, RPS7, RRAS, RTEL1, RTTN, RUNX1, SAMD9, SAMD9L, SAP18, SART1, SART3, SBDS, SCG5, SCN10A, SCN9A, SDC4, SDHA, SDHAF2, SDHB, SDHC, SDHD, SEMA3D, SEPTIN5, SEPTIN6, SEPTIN9, SERPINE1, SET, SETBP1, SETD2, SETD6, SETDB1, SF1, SF3A1, SF3A2, SF3A3, SF3B1, SF3B2, SF3B3, SF3B4, SF3B5, SF3B6, SFPQ, SFSWAP, SH2B3, SH2D1A, SH3GL1, SHOC2, SHROOM2, SIN3A, SLC34A2, SLC37A4, SLC39A5, SLC45A3, SLU7, SLX4, SMAD2, SMAD4, SMAD7, SMARCA1, SMARCA2, SMARCA4, SMARCB1, SMARCC1, SMARCD2, SMC1A, SMC3, SMC6, SMN2, SMNDC1, SMO, SMYD1, SNRNP200, SNRNP25, SNRNP27, SNRNP35, SNRNP40, SNRNP48, SNRNP70, SNRPA, SNRPA1, SNRPB, SNRPB2, SNRPC, SNRPD1, SNRPD2, SNRPD3, SNRPE, SNRPF, SNRPG, SNRPN, SNU13, SNURF, SNW1, SNX29, SOCS1, SOS1, SOS2, SOX2, SOX9, SPECC1, SPOP, SPRED1, SRC, SRCAP, SREK1, SRGAP3, SRP54, SRP72, SRPK1, SRPK2, SRRM1, SRRM2, SRRM4, SRSF1, SRSF10, SRSF11, SRSF12, SRSF2, SRSF3, SRSF4, SRSF5, SRSF6, SRSF7, SRSF8, SRSF9, SS18, SS18L1, SSX1, SSX2, SSX4, STAG2, STAT3, STK11, STRAP, STX11, STXBP2, SUFU, SUGP1, SUGP2, SUPT5H, SUZ12, SYF2, SYK, SYNCRIP, TADA2B, TAF1, TAF15, TAF1L, TAF4B, TAL1, TAL2, TBL1XR1, TCEA1, TCERG1, TCF12, TCF3, TCF7L1, TCF7L2, TCL1A, TENT5C, TEP1, TERT, TET1, TET2, TET3, TFE3, TFG, TFIP11, TFPT, TFRC, TGFBR1, TGFBR2, THOC1, THOC2, THOC3, THRAP3, TIA1, TIAL1, TINF2, TLX1, TLX3, TMED10, TMEM127, TMPRSS2, TNFAIP3, TNFRSF14, TNFRSF17, TOP1, TP53, TPM3, TPM4, TPR, TRA, TRA2A, TRA2B, TRAF7, TRB, TRD, TRG, TRIM24, TRIM27, TRIM33, TRIP11, TRRAP, TSC1, TSC2, TSHR, TTF2, TTL, TXNL4A, TXNL4B, TYK2, U2AF1, U2AF1L4, U2AF2, U2SURP, UBA2, UBE2A, UBR4, UBR5, UHRF1, UHRF2, UNC13D, UPF3B, USB1, USP39, USP6, USP7, USP9X, UTY, VHL, VPS13B, VPS45, VTI1A, WAS, WBP11, WBP4, WDCP, WDR83, WIF1, WNK1, WRAP53, WRN, WT1, WTAP, WWTR1, XAB2, XPA, XPC, XPO1, XRCC2, XRN2, YBX1, YWHAE, YY1, ZBTB16, ZBTB38, ZBTB7A, ZCCHC8, ZCRB1, ZFHX4, ZFP36L2, ZFP64, ZMAT2, ZMAT5, ZMYM2, ZMYM3, ZMYM4, ZMYM6, ZMYND8, ZNF331, ZNF384, ZNF521, ZRSR2
Column: 41467_2017_1590_MOESM11_ESM.xlsx-Sup_T8_-_GL_genes-Gene
Caption: in progenitor compartments affecting both myeloid and lymphoid cells, as has been shown in JMML27,2**8**  Supplementary Data 8

Genes (54): ATM, BCOR, BRAF, BRCA2, BRWD3, CBL, CNOT3, CSNK1A1, CTCF, DDX41, EP400, ETV6, EZH2, FAT1, FLT3, GATA1, GATA2, GFI1B, HNRNPK, IDH2, IKZF1, JAK1, JAK2, JAK3, KDM2B, KRAS, MPL, MYB, NF1, NOTCH2, NPM1, NRAS, NUP214, NUP98, PHF6, PTPN11, RAD50, RB1, RIT1, RRAS, RUNX1, SAMD9, SAMD9L, SETBP1, SMC1A, SNRNP70, SOS1, SRSF2, STAG2, TAF1, TAF1L, TP53, U2AF2, WT1
Column: 41467_2017_1590_MOESM15_ESM.xlsx-Sup_T12_-_Validation_primers-RNA-seq_fusions
Caption: validated by custom amplicon sequencing using the MiSeq platform as previously described56 (Supplementary Data #**12**)  Supplementary Data 12

Genes (847): AATF, ABCA7, ABCA8, ABCA9, ABCB4, ABCE1, ABHD1, ABHD4, ABI3BP, ACAD10, ACADM, ACAP3, ACOX2, ACOX3, ACOXL, ACP7, ACSBG2, ACSM2A, ACSM2B, ACSM3, ACTN3, ADAMTS15, ADAMTS7, ADCK5, ADCY5, ADCY7, ADD1, ADGB, ADGRA3, ADGRB3, ADGRE2, ADGRV1, ADSL, AFG1L, AFG2A, AFMID, AFP, AGAP1, AGFG1, AGL, AHCTF1, AKAP11, AKAP8L, AKNA, ALCAM, ALDH1A2, ALDH3A2, ALDH5A1, ALDOA, ALLC, AMT, ANKAR, ANKLE2, ANKMY1, ANKRD18A, ANKRD30B, ANKRD36, ANKS4B, ANO7, ANXA4, ANXA9, APOL5, ARFGAP2, ARFGEF2, ARHGAP10, ARHGAP32, ARHGAP33, ARHGAP35, ARHGEF10, ARHGEF11, ARHGEF3, ARMH1, ARVCF, ASIC2, ASIC3, ASL, ATAD3A, ATG7, ATP13A4, ATP2A3, ATP2B1, ATP2B4, ATP2C2, ATP8B2, ATXN2L, AURKA, AVL9, B3GAT1, BACH1, BAIAP2L1, BBS10, BDP1, BOLA3, BPIFB3, BRD10, BSND, BTNL9, C12orf42, C19orf44, C1orf185, C1orf74, C20orf141, C6orf52, CA14, CAGE1, CAMSAP1, CAND2, CAPN1, CAPN7, CAPN9, CARD14, CARMIL3, CASKIN1, CASP14, CATSPER4, CBLN3, CCDC154, CCDC17, CCDC170, CCDC180, CCDC186, CCDC27, CCDC51, CCL3, CCNB2, CCNE2, CCNL2, CCT6B, CD44, CD48, CDC34, CDHR2, CDHR5, CDK18, CDKL4, CENPN, CEP350, CEPT1, CERT1, CFAP251, CFAP77, CFI, CFTR, CHD1L, CHD5, CHL1, CHLSN, CIB3, CIP2A, CKAP2L, CLCN7, CLEC11A, CLEC2D, CLHC1, CLIC5, CLUL1, CNGA4, CNIH3, CNN2, CNOT1, CNOT12, CNTN6, CNTRL, COL16A1, COL20A1, COL22A1, COL4A4, COL4A6, COL7A1, COLGALT2, COPZ1, COQ2, CPAMD8, CPNE2, CPNE5, CPXM1, CRAT, CRISP1, CRMP1, CROCC, CRYBA1, CSF2, CSMD1, CSMD3, CST9L, CTDP1, CTSA, CTSF, CUEDC1, CYP2S1, CYP3A43, CYRIA, CYTL1, DAAM1, DAPP1, DBN1, DBR1, DCT, DCXR, DDAH2, DDB1, DDX31, DDX54, DDX60L, DENND2A, DENND3, DENND4A, DEPDC1, DGKZ, DHX37, DMAC2, DMRT1, DMRTC2, DNAH10, DNAH2, DNAH3, DNAI7, DNAJC14, DNMT3L, DOCK7, DOCK9, DPEP2, DPM2, DPP7, DRC12, DRC7, DROSHA, DSPP, DUOX2, DUS1L, DUSP12, DYNC1H1, DYNC2I1, DYNLRB2, DZANK1, ECHDC2, EDDM3A, EDRF1, EEA1, EEF1AKMT2, EEF1D, EEF2, EFEMP1, EFHB, EHD3, EIF3I, ELOVL5, EML2, ENAH, ENDOD1, ENGASE, ENTPD5, EPB41L4A, EPHB2, EPHB6, EPX, ERAP2, ERBB4, ERCC6L2, ERICH3, ERP44, ESF1, ESPL1, ESRRB, ETV3, EVC, EVPLL, EXOC6B, EXOG, F5, FAM227B, FAM228A, FAM90A1, FANK1, FASTKD3, FBN1, FBXL5, FBXO15, FBXW10, FCGR1A, FCHSD1, FCRL3, FCRL6, FLACC1, FLII, FLYWCH1, FOCAD, FPGT-TNNI3K, FREY1, FRMPD1, FRRS1L, FUBP3, FURIN, FUZ, GABBR2, GABRA6, GADL1, GALNT3, GCAT, GCC2, GCN1, GKN2, GLB1L3, GLMN, GNAL, GNB1L, GOLGA6A, GOT1L1, GPATCH1, GPATCH2, GPHRA, GPR31, GPS2, GSDMB, GSN, GUCY2C, GXYLT1, H4C6, HADHA, HAUS6, HAVCR1, HDAC4, HDC, HEATR5B, HELZ, HEPHL1, HES2, HHLA1, HID1, HLA-DRB1, HMBS, HMGCR, HOOK2, HRNR, HSD17B14, HSPG2, HTN3, ICE1, IFI27, IFT122, IFT140, IFT172, IFT38, IFT52, IL22RA2, IL27RA, IL2RB, IL40, ILK, INF2, INO80E, INPP4A, INPP4B, INTS1, IQGAP3, ITGAE, ITGB4, ITGB8, ITIH1, ITPR2, ITPR3, JAKMIP3, JHY, KANK3, KAT6A, KCNJ1, KCNQ3, KCNS1, KCTD9, KIAA1210, KIF11, KIF21A, KIF21B, KIF24, KLC2, KLC3, KNSTRN, KPNA7, KRR1, KRT17, KRT24, KRT31, KY, L3MBTL2, LAMA2, LAMA4, LAMB4, LAMC3, LARP7, LCN15, LDHAL6A, LDHB, LDLRAD4, LETM1, LILRA4, LIN37, LMBRD1, LPIN2, LPIN3, LPXN, LRBA, LRCH1, LRCH2, LRP2BP, LRP8, LRRC43, LRRC45, LRRC74A, LRRFIP1, LTBP3, LY75, LY9, MAG, MAN1B1, MAP10, MAP3K19, MAP3K6, MAP4K2, MAP4K3, MAPK12, MAPKAPK5, MARK4, MCC, MCF2L, MCM8, MCPH1, MED12L, MEGF8, MFSD2B, MGAM, MIA2, MIB1, MICAL1, MIOX, MIS18BP1, MMP10, MMP19, MMP27, MPDZ, MPZL3, MRC2, MROH1, MROH2B, MROH9, MRPL24, MSLN, MTHFSD, MTMR7, MUC5B, MUC6, MYBPC2, MYH1, MYH4, MYH8, MYLK3, MYO15A, MYO1A, MYO5A, MYO5B, MYO7A, MYOF, MYOM2, MYPN, MYT1, MYT1L, NAA16, NAGPA, NALCN, NAPRT, NBPF11, NCKAP5L, NCLN, NDUFV2, NEBL, NFXL1, NIBAN3, NINL, NKD1, NLRP13, NLRP3, NLRP9, NMT1, NOLC1, NOMO2, NOS3, NOX1, NPAS1, NPDC1, NPEPL1, NRBP1, NRROS, NSRP1, NSUN5, NUBPL, OBSCN, OGFOD1, OPN4, OR2G6, OR4D5, OSBPL5, OSBPL8, OVCH1, OVGP1, OXA1L, OXCT1, P2RX6, PAICS, PARD3B, PARP2, PARPBP, PARVG, PBX2, PCDH11X, PCDHB2, PCSK6, PDAP1, PDE6B, PDK1, PDPN, PDZD2, PEX5, PFKM, PFKP, PHC2, PHLDB2, PIAS4, PIK3C2B, PIK3IP1, PIK3R2, PITRM1, PKD1, PKHD1, PLA2G4D, PLA2G4F, PLA2G6, PLA2G7, PLB1, PLCB3, PLCH2, PLD3, PLEKHA6, PLEKHG4, PLEKHG5, PLEKHH1, PLEKHJ1, PLEKHM2, PLEKHO1, PLG, PLXNA2, PLXNB2, PMP2, PNLDC1, PNPLA3, POFUT2, POTEE, POU5F1B, PPA1, PPIF, PPP4R1, PPT1, PRDM10, PRKACA, PRKAR2B, PRKCZ, PRODH, PRRG2, PRTFDC1, PSD4, PSMA6, PSMB10, PSMG1, PSTK, PTCH2, PTGFRN, PTGIR, PTK2, PTPN13, PTPRE, PUSL1, PYGM, PYHIN1, PZP, QTGAL, R3HCC1L, RAB1B, RAB34, RAB3IP, RABL6, RACGAP1, RALGAPA2, RAPGEF4, RASSF2, RASSF6, RBCK1, RBM20, RBM34, RDM1, RECK, RELB, REN, RFX1, RGL4, RGS14, RHBDF1, RHD, RHOT2, RIC1, RIF1, RIPOR1, RNF31, RP1L1, RPL10A, RPS6KB2, RPSA, RPTN, RRP1, RRP12, RTF1, RXFP1, RXFP2, RYR1, RYR3, SAAL1, SAMD10, SAMM50, SAMSN1, SAP30BP, SBF1, SCEL, SCNN1B, SCNN1D, SCRIB, SDK2, SEC31B, SEC61A2, SELENOI, SEPTIN10, SERPINB6, SERPINB7, SESTD1, SETD1A, SETD5, SGIP1, SGSM2, SH3D19, SH3YL1, SIDT1, SIDT2, SIGLEC1, SIRPA, SIRPB1, SKA1, SLC10A2, SLC12A8, SLC18A1, SLC22A4, SLC25A23, SLC25A31, SLC26A11, SLC26A7, SLC26A8, SLC2A13, SLC34A1, SLC38A9, SLC39A6, SLC4A9, SLC5A11, SLC5A2, SLC5A6, SLC6A8, SMARCC2, SMCHD1, SMG1, SMIM24, SMPD4, SNED1, SP110, SPAG16, SPAG6, SPATA20, SPG7, SPI1, SPINK5, SPOCK1, SPTBN1, SPTBN5, ST13, ST18, ST6GALNAC2, STAB2, STAP1, STAT4, STAT5B, STK24, STK32C, STK38L, STMN3, STRADA, STRN, STX18, SUCLA2, SULT1B1, SUN2, SUPT16H, SYCE1, SYN3, SYNGAP1, SYNRG, TACC3, TAF11, TAF2, TARS3, TBX21, TCTN3, TDRD9, TECPR1, TEFM, TEKT2, TEKTIP1, THAP2, THEM4, THNSL2, TIE1, TKFC, TLCD2, TLCD3B, TLN2, TMC1, TMC2, TMCO1, TMEM120A, TMEM131L, TMEM222, TMEM26, TMEM63B, TMEM67, TMF1, TMPRSS15, TNFSF18, TNK2, TOGARAM2, TONSL, TOP1MT, TOP2A, TOP3A, TP53AIP1, TP63, TPSG1, TRANK1, TRAP1, TRIM15, TRIM16, TRIM69, TRIO, TRIT1, TRMT2A, TRMT2B, TRMT5, TROAP, TRPM3, TRPM6, TRPT1, TTC16, TTC21A, TTC39B, TTLL10, TTLL9, TTN, TTYH1, TUBG1, TULP3, TXLNB, TXNDC9, TYRO3, UBA1, UBR1, UCP2, ULK4, UNC13C, UNC80, UNC93A, UPK2, UPK3B, URB1, URI1, USE1, USP21, USP45, USP8, VARS1, VILL, VPS13C, VPS13D, VPS28, VPS35L, VPS37A, VPS52, VSTM1, VWA3B, WASHC4, WDFY4, WDPCP, WDR27, WDR3, WDR48, WDR54, WDR59, WDR76, WDR83, WEE1, WNK4, WWOX, XRN1, YME1L1, ZC3H18, ZC3H4, ZCWPW1, ZDHHC11, ZDHHC13, ZDHHC16, ZDHHC24, ZFR, ZMIZ1, ZNF229, ZNF256, ZNF333, ZNF414, ZNF417, ZNF418, ZNF44, ZNF493, ZNF532, ZNF558, ZNF559, ZNF571, ZNF684, ZNF76, ZNF783, ZNF79, ZNF813, ZNF845, ZNF93, ZP3, ZRANB3, ZSCAN10, ZSCAN21, ZUP1
Column: 41467_2017_1590_MOESM13_ESM.xlsx-Sup_T10_-_LOF_GL_Exomes-GeneName; 41467_2017_1590_MOESM13_ESM.xlsx-Sup_T10_-_LOF_GL_Exomes-GeneName2
Caption: as has been shown in JMML27,28. We first analyzed all coding variants in over **10**  Supplementary Data 10

Genes (800): AATF, ABCA7, ABCA9, ABCB4, ABCE1, ABHD1, ABHD4, ABI3BP, ACAD10, ACADM, ACAP3, ACOX2, ACOXL, ACP7, ACSM2A, ACSM2B, ACSM3, ACTN3, ADAMTS15, ADAMTS7, ADCK5, ADCY5, ADCY7, ADD1, ADGB, ADGRA3, ADGRB3, ADGRV1, ADSL, AFG2A, AFMID, AFP, AGAP1, AGFG1, AGL, AHCTF1, AKAP11, AKAP8L, AKNA, ALDH1A2, ALDH3A2, ALDH5A1, ALDOA, ALLC, AMT, ANKAR, ANKLE2, ANKMY1, ANKRD18A, ANKRD30B, ANKRD36, ANKS4B, ANO7, ANXA4, ANXA9, APOL5, ARFGAP2, ARFGEF2, ARHGAP10, ARHGAP32, ARHGAP33, ARHGAP35, ARHGEF10, ARHGEF11, ARHGEF3, ARMH1, ARVCF, ASIC2, ASIC3, ASL, ATAD3A, ATG7, ATP2A3, ATP2B1, ATP2B4, ATP2C2, ATP8B2, ATXN2L, AURKA, AVL9, B3GAT1, BACH1, BAIAP2L1, BBS10, BDP1, BOLA3, BPIFB3, BRD10, BSND, BTNL9, C12orf42, C19orf44, C1orf185, C1orf74, C20orf141, C6orf52, CA14, CAGE1, CAMSAP1, CAND2, CAPN7, CAPN9, CARD14, CARMIL3, CASKIN1, CASP14, CATSPER4, CBLN3, CCDC154, CCDC17, CCDC170, CCDC186, CCDC27, CCDC51, CCL3, CCNB2, CCNE2, CCNL2, CCT6B, CD44, CD48, CDC34, CDHR2, CDHR5, CDK18, CDKL4, CENPN, CEP350, CEPT1, CERT1, CFAP251, CFAP77, CFI, CFTR, CHD1L, CHD5, CHL1, CHLSN, CIB3, CIP2A, CKAP2L, CLCN7, CLEC11A, CLEC2D, CLHC1, CLIC5, CLUL1, CNGA4, CNIH3, CNN2, CNOT1, CNOT12, CNTN6, CNTRL, COL16A1, COL20A1, COL22A1, COL4A4, COL4A6, COL7A1, COLGALT2, COPZ1, COQ2, CPAMD8, CPNE2, CPNE5, CPXM1, CRAT, CRISP1, CRMP1, CROCC, CRYBA1, CSF2, CSMD1, CSMD3, CST9L, CTDP1, CTSA, CTSF, CUEDC1, CYP2S1, CYP3A43, CYRIA, DAAM1, DAPP1, DBN1, DBR1, DCT, DCXR, DDAH2, DDB1, DDX31, DDX54, DDX60L, DENND2A, DENND3, DENND4A, DEPDC1, DGKZ, DHX37, DMAC2, DMRT1, DMRTC2, DNAH2, DNAH3, DNAI7, DNAJC14, DNMT3L, DOCK7, DOCK9, DPEP2, DPM2, DPP7, DRC12, DRC7, DROSHA, DSPP, DUOX2, DUS1L, DUSP12, DYNC1H1, DYNC2I1, DYNLRB2, DZANK1, ECHDC2, EDDM3A, EDRF1, EEA1, EEF1AKMT2, EEF1D, EEF2, EFEMP1, EFHB, EHD3, EIF3I, ELOVL5, EML2, ENAH, ENDOD1, ENGASE, ENTPD5, EPB41L4A, EPHB2, EPHB6, EPX, ERAP2, ERBB4, ERCC6L2, ERICH3, ERP44, ESF1, ESPL1, ESRRB, ETV3, EVC, EVPLL, EXOC6B, EXOG, F5, FAM227B, FAM228A, FAM90A1, FANK1, FASTKD3, FBN1, FBXL5, FBXO15, FBXW10, FCGR1A, FCRL3, FCRL6, FLACC1, FLII, FLYWCH1, FOCAD, FREY1, FRMPD1, FRRS1L, FUBP3, FURIN, FUZ, GABBR2, GABRA6, GADL1, GALNT3, GCAT, GCC2, GCN1, GKN2, GLB1L3, GLMN, GNAL, GNB1L, GOLGA6A, GOT1L1, GPATCH1, GPATCH2, GPHRA, GPR31, GPS2, GSDMB, GSN, GXYLT1, H4C6, HADHA, HAUS6, HAVCR1, HDAC4, HDC, HEATR5B, HELZ, HEPHL1, HES2, HHLA1, HID1, HLA-DRB1, HMBS, HMGCR, HRNR, HSD17B14, HSPG2, HTN3, ICE1, IFI27, IFT122, IFT140, IFT172, IFT38, IFT52, IL27RA, IL2RB, IL40, ILK, INF2, INO80E, INPP4A, INPP4B, INTS1, IQGAP3, ITGAE, ITGB4, ITGB8, ITIH1, ITPR2, ITPR3, JAKMIP3, JHY, KANK3, KAT6A, KCNJ1, KCNQ3, KCNS1, KCTD9, KIAA1210, KIF11, KIF21A, KIF21B, KIF24, KLC2, KLC3, KNSTRN, KPNA7, KRT17, KRT24, KRT31, KY, L3MBTL2, LAMA2, LAMA4, LAMB4, LAMC3, LARP7, LCN15, LDHAL6A, LDHB, LDLRAD4, LETM1, LILRA4, LIN37, LMBRD1, LPIN2, LPIN3, LPXN, LRBA, LRCH1, LRCH2, LRP2BP, LRP8, LRRC43, LRRC45, LRRFIP1, LTBP3, LY9, MAG, MAN1B1, MAP10, MAP3K19, MAP3K6, MAP4K3, MAPKAPK5, MARK4, MCC, MCF2L, MCM8, MED12L, MEGF8, MFSD2B, MGAM, MIA2, MIB1, MICAL1, MIOX, MIS18BP1, MMP10, MMP19, MMP27, MPDZ, MPZL3, MRC2, MROH1, MROH2B, MROH9, MRPL24, MSLN, MTMR7, MUC5B, MUC6, MYBPC2, MYH4, MYH8, MYLK3, MYO15A, MYO1A, MYO5A, MYO7A, MYOF, MYOM2, MYPN, MYT1, MYT1L, NAA16, NAGPA, NALCN, NAPRT, NBPF11, NCKAP5L, NCLN, NDUFV2, NEBL, NFXL1, NIBAN3, NINL, NKD1, NLRP13, NLRP3, NLRP9, NMT1, NOLC1, NOMO2, NOS3, NOX1, NPAS1, NPDC1, NPEPL1, NRBP1, NRROS, NSRP1, NSUN5, NUBPL, OBSCN, OGFOD1, OPN4, OR2G6, OR4D5, OSBPL5, OSBPL8, OVCH1, OVGP1, OXA1L, OXCT1, P2RX6, PAICS, PARD3B, PARP2, PARPBP, PARVG, PBX2, PCDH11X, PCDHB2, PCSK6, PDAP1, PDE6B, PDK1, PDPN, PDZD2, PEX5, PFKM, PFKP, PHC2, PHLDB2, PIAS4, PIK3C2B, PIK3IP1, PITRM1, PKD1, PKHD1, PLA2G4D, PLA2G4F, PLA2G6, PLA2G7, PLB1, PLCB3, PLCH2, PLEKHA6, PLEKHH1, PLEKHJ1, PLEKHM2, PLEKHO1, PLG, PLXNA2, PLXNB2, PMP2, PNLDC1, PNPLA3, POFUT2, POTEE, POU5F1B, PPIF, PPP4R1, PPT1, PRDM10, PRKACA, PRKAR2B, PRKCZ, PRODH, PRRG2, PRTFDC1, PSD4, PSMA6, PSMB10, PSMG1, PSTK, PTCH2, PTGIR, PTK2, PTPN13, PTPRE, PUSL1, PYGM, PYHIN1, PZP, R3HCC1L, RAB1B, RAB34, RAB3IP, RABL6, RACGAP1, RAPGEF4, RASSF2, RBCK1, RBM20, RBM34, RDM1, RECK, RELB, REN, RFX1, RGL4, RGS14, RHBDF1, RHD, RHOT2, RIC1, RIF1, RIPOR1, RNF31, RP1L1, RPL10A, RPS6KB2, RPSA, RPTN, RRP1, RRP12, RTF1, RXFP1, RXFP2, RYR1, RYR3, SAAL1, SAMD10, SAMM50, SAMSN1, SBF1, SCEL, SCNN1B, SCNN1D, SCRIB, SDK2, SEC31B, SEC61A2, SELENOI, SEPTIN10, SERPINB6, SERPINB7, SESTD1, SETD1A, SETD5, SGIP1, SGSM2, SH3D19, SIDT1, SIDT2, SIGLEC1, SIRPA, SLC10A2, SLC22A4, SLC25A23, SLC25A31, SLC26A11, SLC26A7, SLC26A8, SLC2A13, SLC38A9, SLC39A6, SLC5A11, SLC5A2, SLC5A6, SLC6A8, SMARCC2, SMCHD1, SMG1, SMIM24, SMPD4, SNED1, SP110, SPAG16, SPAG6, SPATA20, SPG7, SPI1, SPINK5, SPOCK1, SPTBN1, SPTBN5, ST13, ST18, ST6GALNAC2, STAB2, STAP1, STAT4, STAT5B, STK24, STK32C, STK38L, STMN3, STRADA, STRN, STX18, SUCLA2, SULT1B1, SUN2, SUPT16H, SYCE1, SYN3, SYNGAP1, SYNRG, TACC3, TAF11, TAF2, TARS3, TBX21, TCTN3, TDRD9, TECPR1, TEFM, TEKT2, TEKTIP1, TENM3, THAP2, THEM4, THNSL2, TIE1, TKFC, TLCD2, TLCD3B, TLN2, TMC2, TMCO1, TMEM120A, TMEM131L, TMEM222, TMEM26, TMEM63B, TMEM67, TMF1, TMPRSS15, TNFSF18, TNK2, TOGARAM2, TONSL, TOP1MT, TOP2A, TOP3A, TP53AIP1, TP63, TPSG1, TRANK1, TRIM15, TRIM16, TRIM69, TRIO, TRIT1, TRMT2A, TRMT2B, TRMT5, TROAP, TRPM3, TRPM6, TRPT1, TTC16, TTC21A, TTC39B, TTLL10, TTLL9, TTN, TTYH1, TUBG1, TXLNB, TXNDC9, TYRO3, UBA1, UBR1, ULK4, UNC13C, UNC80, UNC93A, UPK2, URB1, URI1, USE1, USP21, USP45, USP8, VARS1, VILL, VPS13C, VPS13D, VPS28, VPS35L, VPS37A, VPS52, VSTM1, VWA3B, WASHC4, WDFY4, WDR27, WDR3, WDR48, WDR54, WDR59, WDR76, WDR83, WEE1, WNK4, WWOX, XRN1, YME1L1, ZC3H18, ZC3H4, ZCWPW1, ZDHHC11, ZDHHC13, ZDHHC16, ZDHHC24, ZFR, ZMIZ1, ZNF229, ZNF256, ZNF333, ZNF414, ZNF417, ZNF418, ZNF44, ZNF493, ZNF532, ZNF558, ZNF559, ZNF571, ZNF705B, ZNF76, ZNF783, ZNF79, ZNF813, ZNF845, ZNF93, ZP3, ZRANB3, ZSCAN10, ZSCAN21, ZUP1
Column: 41467_2017_1590_MOESM13_ESM.xlsx-Sup_T10_-_LOF_GL_Exomes-annovar_region_gene
Caption: as has been shown in JMML27,28. We first analyzed all coding variants in over **10**  Supplementary Data 10

Paper: PMC5691144 (part 1 of 2)
